Paper: PMC10075119
Source: Rummagene, which extracts columns of genes from supplementary tables. Genes are given as human symbols even where the study used another organism, and not in the table's order.

Column: NRR-18-1463.nxml--Disease
Caption: **Table 1**  Neuronal ceroid lipofuscinosesCLN1CLN2CLN3CLN4CLN5CLN6CLN7CLN8CLN10CLN11CLN12CLN13CLN14
Genes (13): ATP13A2, CLN3, CLN5, CLN6, CLN8, CTSD, CTSF, DNAJC5, GRN, KCTD7, MFSD8, PPT1, TPP1

Column: NRR-18-1463.nxml--Gene_neuronal_ceroid_lipofuscinose_form
Caption: **Table 1**  Neuronal ceroid lipofuscinosesCLN1CLN2CLN3CLN4CLN5CLN6CLN7CLN8CLN10CLN11CLN12CLN13CLN14
Genes (8): ATP13A2, CTSD, CTSF, GRN, KCTD7, MFSD8, PPT1, TPP1
